Paper: PMC8895634
Gene lists read by software from the paper's tables and supplementary files (Rummagene). Names were converted to human gene symbols, whatever the organism studied; row order is not kept.

Column: 40478_2022_1328_MOESM1_ESM.docx-5-Unnamed_0
Caption: phase included bulk RNA-seq data from parietal cortex samples from non-Hispanic white (NHW) participants: **1**  Additional file 1. Supplementary Table S1, S2, S3, S4, S5, S6
Genes (31): AKT2 AKT3 CTNNB1 FZD1 FZD3 FZD4 FZD5 FZD6 FZD8 GRB2 GSK3B KRAS MAP2K1 MAPK1 PIK3CA PIK3CB PIK3CG PIK3R5 PRKCA PRKCB RAF1 SMAD3 SMAD4 WNT10B WNT16 WNT2B WNT5A WNT6 WNT7A WNT9A WNT9B
